Paper: PMC9287963
Source: Rummagene, which extracts columns of genes from supplementary tables. Genes are given as human symbols even where the study used another organism, and not in the table's order.

Column: 12967_2022_3507_MOESM1_ESM.xlsx-up_T_vs_N-Unnamed_2
Caption: adjacent tissues found that 783 genes were up-regulated and 865 genes were down-regulated (Fig. **1**)  Additional file 1. High-throughput sequencing for circRNA expression detection
Genes (208): AUTS2, ZNF800, GDI2, SPIDR, KDM4B, CEP85, TFEC, STX6, TOP3A, DNAH14, GRHL2, TNK2, CALCOCO2, NECTIN3, HSP90B1, AKT3, PIK3C3, GMIP, CEP170, ZUP1, LPAR3, BRIP1, CDK13, PTPN13, LYST, EHMT1, HLTF, GGA3, STAG1, CDC27, GCLM, CHD7, RIMS2, NSD1, TRPC1, GPATCH8, CHD2, BARD1, IARS1, FOCAD, GOLPH3L, EPSTI1, PCMTD1, ABCA13, TCFL5, IGSF1, ITPKC, ERAP2, GLS, COL4A2, TNPO3, AKR1E2, GSDMC, DOCK1, PSMA4, ZBTB38, RALBP1, CTTN, LUC7L, KIF20B, XPO1, CCNB1, DGKA, TTC3, CSE1L, STK24, TMPO, SKIL, UPF2, SH3RF1, MARCHF7, TANK, COG3, SPECC1, CPSF6, FNBP4, IFT74, RAB3IP, PPP6R2, ATRX, TBC1D31, DLG1, LRBA, SYT14, MLLT10, POLQ, GMEB1, TUBGCP3, KRCC1, MTX2, VAV2, NSD2, PTGR1, FHIP1A, ZNF532, PEX1, RBBP8, NRIP1, TLL1, SRBD1, NAB1, NF1, THOC2, RARS1, STK11, CEP128, SYNJ1, SYNE2, SEC31A, AKAP11, AGFG1, FNDC3B, NUSAP1, WDR27, ABI2, PSD3, ATXN2, PMS1, CATSPERB, ARHGAP5, KLHL2, EPS15, ATXN10, KANSL1, HPS5, CCDC134, ZDBF2, OBSCN, NAA38, ARAP2, TXNDC16, CYP24A1, CDC23, OLA1, HNRNPA2B1, GLMN, PARD3, ATRNL1, RELB, MTHFD2L, LRPPRC, ST7L, GANAB, RICTOR, CARNMT1, STK3, STT3B, SLC33A1, CPAP, YEATS2, ERCC6L2, SMAD2, THAP4, PICALM, WDR44, HIVEP3, EXOC6B, BCL11B, IMMP2L, KIF2C, FXR1, VRK2, LRCH3, VAPA, MAP3K21, DYRK1A, MCTP2, SENP5, ITGB6, KPNA1, PLOD2, DNAJC5, VRK1, PAPSS1, TRAF3, FANCB, ST8SIA4, CCDC91, RSBN1L, ESRP1, CELSR1, UTP18, CEP192, RPH3AL, RAD54B, RAPGEF5, NIPBL, ICE1, MAP3K4, RNF13, KANSL1L, UBE2Q2, LCOR, ZRANB3, SP3, LATS1, CDYL2, MIB1, ASAP1, ARID1A, PRSS12, TASOR, PRKDC, UBAP2, SFPQ, CCSER1, TDRD5, WDR33

Column: 12967_2022_3507_MOESM1_ESM.xlsx-down_T_vs_N-Unnamed_2
Caption: adjacent tissues found that 783 genes were up-regulated and 865 genes were down-regulated (Fig. **1**)  Additional file 1. High-throughput sequencing for circRNA expression detection
Genes (281): MYOF, COL4A5, PKN1, CCDC146, CORO1C, RNF214, TTC28, PAN3, SVIL, GIGYF2, BTBD10, SETBP1, TGFBR3, VAPB, FAM120B, OTULIN, CHD2, HOOK3, SYNE1, NAXD, GAS7, COX6C, EEF1AKMT1, CHN1, RUFY2, ARID4B, NSD1, KLHL24, ZFPM2, ELF2, CSRNP2, PRRC2B, JHY, DCAF5, RNF216, ARHGAP10, ZNF483, SEPTIN10, ERC1, RBM39, BAZ2B, EGLN1, PHF8, SLTM, SAFB2, CPXM2, PACSIN2, COMMD1, ZBTB16, PPP6R3, BDP1, DMD, GKAP1, ICA1, NEK1, TPM1, ANKRD36B, FBXO7, ABL2, RBM4, NR3C2, FKBP9, FAT3, SMOC2, RPS6KA5, CPQ, EFCAB11, RO60, SPATA6, COG3, PLEKHA5, FGFR2, TNRC6B, ARHGAP17, PEX6, CGNL1, TNRC6A, HECTD4, CLK1, EPB41L2, ASH1L, MYO9A, RERE, ZNF236, ADAMTS19, SEC63, COL24A1, ANGPT1, DYNC1LI1, DZIP3, PTPRM, RBM5, NEK11, ZNF346, HNRNPM, AKAP12, ABCA10, CACNB2, KDM4B, MAP7D3, PDE3B, N4BP2L2, MBD5, PRICKLE2, ROCK1, EVI5, CEP89, FNBP1, TJP1, ITGA7, SLC8A1, YPEL2, ESYT2, NEMF, KIF16B, ZNF208, USP22, PPP1R21, SLC12A2, EIF4E3, PARD3B, PRPF40A, RNF111, KIF13A, ANKRD36, TXLNG, LRCH3, HACD1, PER3, TACC1, ARHGEF10, SCAF11, TANC1, HPSE2, SASH1, BRWD1, HDAC9, CNN1, CHD9, SH3PXD2A, SORBS1, CEP85L, RAPGEF6, CCDC7, ZNF418, SMTN, PHF7, SWT1, UBE2K, EIF3A, ZNF680, SSBP2, DYNC2I1, PALS1, TYW1B, AUTS2, YAF2, FAM13B, ZNF44, CAMK2G, MFN2, PAK3, ADGRB3, DHX35, LYST, DNAAF11, CALCOCO1, CCDC9, EHMT2, COL6A3, ERBIN, TFPI, RAB23, DDX3Y, CWC27, USP28, AFF3, HAGH, IGF2R, PLCB4, ADARB1, SBDS, NOL10, KANK2, TTBK2, CACNA2D1, ATRX, NACC2, COL21A1, STON1-GTF2A1L, PANK3, MCU, PDHX, RASA3, STK39, RBMS2, STRN3, ME2, ZNF638, BRAF, LUC7L3, BBS9, ZC3H6, DDX6, AK9, SDHA, CALD1, KIF5B, DRC8, ARFGEF2, EP300, APLF, UIMC1, CC2D2A, CLNS1A, KCNN2, LAMA4, PPP1R12A, ZNF148, CLASP1, TBC1D12, GALNT17, SYNC, TAMM41, RFC1, TRAPPC9, ASAP1, VPS13C, XRRA1, TNRC6C, ZCCHC17, DIP2C, BROX, NCOA2, BNC2, RAP1B, MTCL1, MYH11, BRD10, HUWE1, ELMOD3, AMY2B, ANKS1B, ACACB, FKBP8, PREX2, RAB1A, HADHB, RAD18, NEXN, WDPCP, PCMTD1, GSPT1, STAU2, DPF3, RIMS1, AKAP13, MAP4K3, CCNYL1, STK33, HABP4, SOBP, USP9Y, ARHGEF12, YY1AP1, PCDH7, RUNX1T1, NCOR2, JCAD, RBM23, DENND2A, RHOBTB3, PTPRA, SEMA3C, PDLIM3, GOLM2, STK40, SUCO, PDE5A, ZEB1, NUDC

Column: 12967_2022_3507_MOESM2_ESM.xlsx-down_T_vs_N-Unnamed_1
Caption: that FOXM1 expression incremented in tumor tissues comparing to matched non-tumorous tissues (Additional file **2**)  Additional file 2. High-throughput sequencing for mRNA expression detection
Genes (1630): ARRB1, PTGES3L, AKTIP, SMOC2, ME3, U2AF1L4, CLMP, PTPN21, PCSK2, IL33, NUDT10, SYNM, TAMALIN, MTERF2, SLC29A1, SELENBP1, GALNT16, ARHGEF17, THSD7A, SSBP2, CNKSR2, CALM2, CYP27A1, TRABD2B, LAMC1, ADGRA2, BOK, TERF2IP, AGAP1, PDE1A, ZEB1, AMIGO1, RHOJ, SMARCD3, ANKMY2, TMEM273, CYSLTR1, CHMP3, ACACB, DACT3, CRAT, CDON, RPL36AL, GIPC3, ZCCHC9, CACNA1H, RWDD1, PTGIS, LIFR, EEF1AKMT1, YPEL1, AK1, AKAP6, LTBP4, BTG2, JPH2, ABCC9, PNMA8A, EID1, ZNF516, NIPSNAP3B, PSIP1, DPP6, EDNRB, KIAA0232, HCFC2, PTGDR2, C1orf115, CLK4, ETFRF1, SEMA3B, NKAPL, OSBPL1A, CD81, KBTBD12, DIXDC1, RASSF8, BMERB1, ABCA6, FBXO17, C1QTNF7, FRG1, CCDC158, IQSEC1, PDE9A, PKHD1L1, CLEC3B, IFT172, PRELP, CCDC80, KLF9, ANO6, WTIP, TADA2B, SATB1, GAS7, GCOM1, UBXN10, PIP5K1C, RGS5, ZNF154, ITIH5, IL6ST, DOCK3, ZNF438, C1GALT1C1L, PITPNC1, ADAMTS9, EGR3, PYGB, SCN2B, PHYH, DTNA, WDR48, FGF13, COL15A1, FAM204A, TPO, CCM2L, HSPA1L, HAND2, DES, MARVELD1, BNC2, PELI3, IL1RAPL1, USP51, NAP1L5, ARMCX1, ZNF423, ANGPTL5, TCEA2, ECM2, KBTBD8, CBX7, DOCK11, PLPP1, RASL11A, CYB5R3, PGA3, SPX, CRY2, SARM1, ATP8B2, FAM149A, TCEAL5, CD1C, EIF3F, ELN, BEND5, AR, ZNF219, WFS1, IL1RAPL2, EPM2A, GADD45B, LRRFIP1, KATNAL1, GDF6, LMBRD1, PDE4D, COL28A1, CEND1, SGCD, MFN2, TMEM25, CYP4V2, ADGRD1, BHMT2, SYDE1, DAPK1, APH1B, KIZ, BRINP3, RCAN1, CNTNAP3, GRB14, GUCY1B1, GRIK5, ARL6IP4, TOMM20L, CTSF, MPC1, TUB, CLU, SAP18, TGFBR3, ABTB1, PPP2R2D, DEPTOR, ZNF568, GPX3, NFKBIL1, CDC37L1, ZNF662, NRIP2, GSTM5, RBM43, SFRP1, TIPE3, MAP4, MOB3A, DNAI4, KIF5A, SNX1, NEGR1, PCDHA13, ARHGEF10L, H2AZ2, C8orf48, CAMK2G, SGCA, MAOA, ACOT13, CEP126, NAP1L2, ZCWPW2, ABCA9, ALDH2, SLC8A2, ZNF106, CAMK1, PLPP7, SCN4B, GRIK3, RAB11FIP2, ARMCX2, CDC42EP2, HSPA12A, SOX17, DIRAS3, PINK1, SRF, VWF, JAZF1, GLP2R, ZSCAN18, PTGES, RIMS1, TMEM47, PRKAG2, CHD5, ADAMTSL4, MGP, FAM13C, PTH1R, HFM1, NDUFAF4, SULT1C4, CD36, ZNF383, PCMTD1, MAN1C1, COL25A1, SPOP, SLC16A2, ALDH1A2, SVEP1, ZBED3, CPA3, ACTA2, MAPRE2, CITED2, OTOGL, LIMCH1, PRKD1, PXK, RERGL, HDC, MPP2, PIK3C2A, CCDC3, HIPK3, FERMT2, ADAP1, PRKN, ZNF25, FAM162B, BAZ2B, GDE1, MAP3K3, CAVIN1, CYGB, CCDC89, HIC1, C16orf89, GNA14, CHRD, RARB, TMEM170B, EVI5, ZNF625, ZDHHC15, FBN1, RBM38, GOLGA8R, PDHB, IHO1, TPM1, COL6A2, GFRA1, C3orf18, HOOK3, WASF3, TRIM44, MAGEH1, GKAP1, CKB, AARD, PTPN5, JAM2, EIF4B, SAP30L, CNTNAP3B, DIP2C, NSA2, CFAP91, TNNI3K, BDH2, DAB2, MAN1A1, RNASE1, CCDC8, IER2, SPRY1, KBTBD11, NDUFAF2, ZNF366, IQUB, MPHOSPH8, PRKG1, PHF3, CHN2, DTWD1, ANKDD1A, PCDH18, PDE3A, XKR4, MS4A4E, POU6F1, RPL14, RYR3, DDX19B, ZNF285, RNF180, MORN5, SFRP5, LMOD1, GAB2, LAMB2, SNRPN, SEC14L6, CAB39L, SEPTIN6, CELF2, MSRB3, TMX4, NACAD, APOD, NHSL2, NRN1, QDPR, RIPOR1, TSC22D3, KCNQ4, NLGN1, USP47, CLEC14A, IRAG1, ACKR1, NFIC, CTNNA3, SNPH, AXL, MXI1, HSPA12B, MMRN1, FHL1, ZMAT2, KCTD8, TPSAB1, CNN1, CDADC1, TCF21, RDX, ACTG2, FIBIN, APBB1, DTX3, EFCC1, VEGFB, RAB11FIP3, IGBP1, NISCH, PNMA1, ZIM2, CLIP3, SAMD4A, FGF7, NTN4, ZFP28, ZNF844, SPART, FNBP1, SNCG, ZNF214, MLYCD, RHOU, ACOX2, LONRF3, C1orf21, BCHE, CRISPLD2, CACNA2D2, NFIX, PLEKHA6, KIAA1755, BOD1L1, RAI2, KLHDC8B, GRPR, GPR155, REEP2, INPP5A, DTNBP1, TOR1AIP1, ASPA, ARID5A, APOLD1, F8, TACR1, HOXA5, FKBP5, NOP53, DCLK2, NUDT4, EPB41L2, PXDC1, PAMR1, PTPN11, SNX21, DDX19A, INAFM2, PGC, ACVRL1, PLCD4, RUNX1T1, ZNF676, FGF2, STUM, GNA11, EBF1, PABPC5, PPP1R1B, PAGR1, NFIA, FOLR2, RSL24D1, DCN, HYI, GADL1, CMC4, GPM6A, HOXB4, ZNF853, MBD5, PALM2AKAP2, DMPK, HRCT1, SMIM17, MINDY1, JUNB, NRXN1, TPSB2, SV2A, AVPR1A, KALRN, LRRC4C, CD248, CDC42EP3, JAM3, ZNF771, ANKRD40, ILK, FAM8A1, METTL24, ZNF331, SH3D19, ADAMTSL1, S1PR1, PLCL1, CNRIP1, OLFML3, HDAC5, TCAIM, RHOBTB2, FOXF1, CD34, FLRT1, TK2, DLG4, ZC3H12B, RELL1, PLIN5, GTF2F1, PMP2, GNAZ, SCUBE1, CST3, PARD3B, SLC25A4, VAT1L, RAB6A, PRDM8, STX7, COL21A1, SOD3, PODN, DCHS1, RSPO2, DMGDH, ICA1L, RBM6, ZNF470, ABCA8, NNAT, RND2, CSRP1, SVIP, CRIP2, EID2B, ROBO4, ACAA2, USP12, MYO9A, TSPAN18, NDUFS4, MT1A, TAF3, FOSB, LAMA2, CFD, C11orf96, MYH11, ADCY5, FPGT-TNNI3K, STUB1, CPED1, CDKN1C, SDC2, RDH5, MAPK4, PTPRN2, S1PR3, SMAD9, BEX4, P2RY12, NR4A2, PPP1R18, LRP2BP, SLC4A4, KCNMB1, ANGPTL1, GPRASP1, RHOQ, MRGPRF, SETBP1, RBMS2, FMN2, NFYB, TUBA1A, NR4A1, CALCOCO2, NSRP1, NR3C2, GNAI2, CCDC107, STK40, FKBP7, CWC22, GPR146, LDB3, KLHDC1, CCNI, FRMD3, SOBP, ACBD4, SPESP1, PTGS1, SGMS2, OSBPL5, CDH23, CAP2, RASA4, CREB5, SALL2, MGARP, RGS9BP, MEOX1, PLAAT3, CD99L2, COLEC12, KHDRBS3, AMOTL2, DIAPH2, BAG2, ADD1, PGM5, OLFML1, EMILIN1, DAAM2, MEDAG, CDC26, DCLK1, CA4, CORO2B, DNAI7, ENTREP1, RASIP1, ZNF608, KL, KIAA0408, NATD1, MAP7D3, CC2D2A, RBSN, CDH2, C1QTNF2, CCDC149, FRY, TECPR2, PRICKLE2, FHL5, CCL2, TNRC6A, CCL14, TNS1, LRRN4CL, C3, COQ7, TPSD1, GALNT17, CDH5, RANBP3L, ECSCR, SESTD1, CIMAP3, ID4, IL13, CRTAP, CLIC5, EEPD1, NCAM2, NFKBID, SBDS, PNMA2, TLN1, PLPP3, PDZD4, BOC, NLGN3, ACAT1, BNIP2, SIGLEC6, SH3BGR, CCDC9, ATP2B4, NDN, RAB3A, ABCA10, ZNF491, SELENOM, SLC35F1, MYOC, MAGEE1, RXRG, MECP2, DBN1, MS4A2, PBX1, USP19, SLC25A38, SGF29, HMCN2, CAV1, TIE1, MTIF3, BEND7, COLEC11, FOXF2, CA8, CYP2U1, CALD1, PKD2, SEMA3E, SCN1B, TAGLN, MT-ATP6, MLPH, CHRDL1, PPARGC1A, CTIF, CSGALNACT1, OSR1, MKX, TBX5, NDNF, ADH1A, CFL2, FUNDC2, FOXN3, DMTN, SNX3, SLIT2, NKAIN3, SLC25A27, TMEM240, AGTR1, HTR2B, CCDC174, TTC33, CSRNP1, KAT2B, NTAN1, RECK, RAB6C, TCEAL1, SLC2A4, ECRG4, CPQ, GASK1A, TRMT9B, CA14, CCNH, ZNF677, AK9, DNAJC8, IGSF9B, SMTNL2, ADRB1, SLAIN1, CAPN6, DYSF, ZNF610, DNAAF11, STEAP4, DNAJC15, ZMYND11, SACS, ZCCHC24, ZNF135, DIRAS1, NIBAN1, SNTA1, PRRT2, ANXA6, ZFPM2, ZNF382, SLC16A7, TTC1, SMARCA1, ARHGEF25, PCDHAC1, GJC2, PTGFR, ITGA1, LDB2, KCTD12, SMIM1, BEX5, RPS6KA2, SMTN, SERPINF1, ZNF454, TRIP10, MAOB, HSPB8, CRELD1, RILP, ZNF660, NHERF2, CH25H, VCL, SORBS3, TSHZ1, NMT2, MLLT1, DLG2, RAB9B, LMO3, QPRT, PLCB4, RAB23, NRP2, PI16, RGL1, FKBP8, PLEKHO1, ARL3, MRFAP1L1, CRBN, KLF15, COL14A1, PCDHGA12, LRFN5, IGF1, SYNPO2, CFAP36, TSPYL2, PCOLCE2, PDGFRA, IL17D, FILIP1, CALCOCO1, SYNE1, PDK2, FAM13A, RSU1, KLF2, JDP2, ABI3BP, KIAA1614, LDOC1, GBP2, RASGRP2, AQP1, KIF5C, PRX, CRLF2, ZNF208, ZNF132, DUSP26, BAG1, ADARB1, TNRC18, RAB5B, ZNF442, MIER1, CIRSR, KIF13A, SNTB1, TRIM52, P2RY14, CEP85L, TSPOAP1, APOB, ZFP36, STARD13, RNF125, CFAP54, AKAP12, LTBP3, TFPI, PPP1R12A, TCEAL6, ANTXR2, PID1, FAM124A, SYNC, ACKR4, AS3MT, SGCB, ADCY4, ITGA7, SNRK, ADHFE1, PURA, L1CAM, ACTN1, ACOT1, ZNF880, LAMA4, KIAA0040, SEMA3G, PDZRN3, NUDT3, SSPN, ARHGAP10, CTSG, ZNF727, GPD1L, FLNC, SLC5A7, B4GAT1, DSTN, JUN, P2RX1, SLC22A17, C1QTNF9, JADE1, PRKG2, MAP1B, SCARA3, GOLGA8N, IK, UBE2D4, KCNJ8, LENG1, YY1AP1, HIF3A, ECHDC3, CLEC10A, ST13, ZNF569, KIT, ZNF143, PLAAT5, SEMA3A, SERP2, MEIS1, COX7A1, ADCY9, PLVAP, ALPK3, LPP, ZNF302, ZC3H6, ANGPTL7, CEP295NL, RUSC2, ARMH4, SAP30, DNAJA2, SPAAR, KANK1, EML1, CAVIN2, MYRIP, DGKG, CWF19L2, RAB6B, PRDM5, RGS11, TMEM100, RASA3, UBR1, FSTL1, FAM184A, HPSE2, POLK, CCDC121, DENND5B, DNAJB5, MAP1A, ZNF428, APLP2, BICRAL, LRCH2, MFAP5, SPRYD3, PLA2G12A, C22orf39, GOLGA8O, AGPAT1, SAT2, MYOCD, EHBP1L1, RAB3C, TIMP3, SPEG, DPYSL2, SKI, GREM2, STON1-GTF2A1L, ZNF503, NCAM1, ST6GALNAC6, PLCXD3, FGF10, MEIS2, SLITRK3, JCAD, FGL2, NXPH3, OPTN, TMOD1, STMN2, PAIP2B, KCNB1, PHYHIP, NDUFV3, ZHX3, MFAP4, SNX2, GRK5, TCEAL7, BTN2A1, FAM229B, COX7C, PYGM, PTPRB, FADS3, RASSF2, MYL6, RASL12, CPE, ATL1, TDRD6, THRB, MXRA7, CILP, HSPG2, CCT6B, DMD, CACNB2, KCNK3, EBF2, PPP1R9A, SLC8A1, SORCS1, GATA2, CTNNBL1, BICC1, LIMS2, PLEKHB1, TRMT10B, NAP1L3, DNALI1, ADGRB3, ANO2, KLF17, INMT, MTFR1L, EFHD1, CADM2, PIK3R1, POLR3GL, GPS2, MRC1, GEM, CCDC102A, CDR2, PPP1R12C, CCDC69, RWDD2A, NAV2, ISCU, RSPO3, HEPH, DHX38, DYNC1LI2, RCSD1, NOSTRIN, SETD2, LGI2, LCA5, RBFOX3, ZBTB16, SYNJ2BP, LATS2, PRKAR2B, LRRFIP2, A2M, AIP, NUDT16, TGFBR2, ZNF425, SUCLG2, YPEL2, PNMA8B, S100B, PHEX, PDE7B, CDO1, REV3L, PDLIM7, CACNA1C, CSPG4, PAF1, GNAQ, CCDC112, TCF7L1, COX4I2, PREX2, FGFR1, SEC62, CAND2, CAMLG, PRUNE2, LHCGR, TAOK3, CHCHD10, BMPR1A, IQGAP2, PARVA, SLC16A4, RGS2, AOX1, CDC73, VEGFD, AGO4, ZNF471, SLC43A1, ZNF467, MTURN, SOCS3, STARD9, FLT4, DENND2A, MNS1, DIPK2B, ZNF829, TRAK2, ARHGAP44, KCNT2, RAP1A, ENPP4, ZNF835, LONRF2, TCEAL4, EDA, F13A1, RYR2, RNF150, STX2, LYRM1, TCEAL3, ARHGEF9, MEOX2, ZNF483, SIRT1, SLC25A23, LRRC4B, FAM174A, LHFPL6, SGSM1, GPR20, DORIP1, RFTN2, PWP2, GAS6, EGLN1, PCDHGB6, CRIM1, ZFYVE21, USHBP1, CREBRF, CNPY4, SLMAP, TGM2, GLIS2, MPDZ, PGPEP1, ENOX1, SCN7A, KLKB1, THRA, ARHGAP6, FABP4, UBXN1, CMA1, MPP1, XPC, ADAMTS8, FNDC5, OAZ2, KIF7, ITSN1, MOAP1, RRP8, NTM, RAPGEF2, SVIL, GSN, TENT4B, APLF, ATOH8, NKX6-1, ISL2, TTC28, ZNF354C, MITF, IGIP, FN3K, ADAMTS10, IGFBP5, LPAR1, ATP1A2, IL6, GPIHBP1, TSPYL4, CYYR1, ZNF790, RTL5, NRXN3, PEBP4, COL4A2, TBC1D1, BCL7B, RBPMS2, RERE, SEPTIN7, SLIT3, FBLN2, RPL5, PCBP4, TCEAL2, GAP43, NR2F2, ANGPT1, PLAC9, DLC1, GNG11, NPR2, LRCH1, NFASC, NPR1, TMEM220, TBC1D12, NR4A3, CDC42BPA, AMY2B, SH3GL2, VSTM4, DNAJC18, PDK4, DDAH2, WWTR1, DEMA1, CHLSN, OGN, SNAPC5, CENPB, KANK2, HSPB7, MATN2, PCP4, ZNF71, PPP1R3G, EGR1, HIRIP3, GIMAP7, CDK11B, FRRS1L, EZH1, LYNX1, ZNF43, TPM2, PRKACA, SRPX, RAPGEF3, ADAM33, MOCS2, PLIN4, FLNA, RGN, GNL1, LRRC32, RNASE4, GYPC, CA11, FCER1A, ZNF441, FOXC1, RAMP3, DHRS12, MUSTN1, SECISBP2L, ZNF570, ZNF385D, CCN5, SESN1, NUMA1, CKMT2, MCAM, SYT11, LONRF1, ERRFI1, SORBS1, REEP1, ZNF181, ABCB1, PKIG, MAMDC2, DGKB, GNAL, SYF2, DDR2, RARRES2, ADH1B, PDS5B, PNISR, SPATA6, CDC34, EIF4E3, CSDE1, DENND5A, F10, HSPB6, ARHGEF15, TEK, RBMS3, BMP3, COQ8A, ADH4, MAP3K20, MRPS14, ANKS1B, HSD11B1, PJA1, NOVA1, FABP3, DRC8, CEP68, RNF130, PJA2, KRT222, ADAMTS19, TIMM10B, DPT, CPXM2, CIB2, CGNL1, RAB30, CCDC148, PCDHB4, SMARCC2, FBLN1, FGD5, RRAS, RASA4B, ALDH6A1, THYN1, PPIG, PNCK, FAM228B, KAT6B, NDUFA12, FGF18, CYB5D1, TSHZ3, HOXA3, TMEM8B, NR2F1, ITPR1, CRYL1, HOXA2, CRYAB, SNAPC2, SEPTIN4, ZSCAN26, ANK2, PTPRM, GCSAML, DNAJC12, ADGRF5, ABLIM3, PLCB1, PSD, EEF2, PKD1, GIMAP1, FBXL22, FOXO4, VIPR2, RARA, N4BP2L2, RASSF3, FAM131A, AFF3, PKNOX2, CCDC136, PRKCB, CXCL12, SPARCL1, GDF10, TGFB1I1, ZBTB47, PDHX, NPHP1, ALDH1B1, ELF2, COBL, TPPP3, RAB31, TSR2, CDH19, SSC5D, DPY19L2, DCUN1D4, CNTN4, ROCK2, HDAC9, ITGA8, CYS1, PER1, HNMT, FXYD6, MYOM1, LYRM7, TTLL11, LILRB5, NPTX1, CASQ2, MAP6, SERINC1, DCTN1, PDE1C, FBLN5, MMRN2, DET1, FAM228A, HSD17B14, NT5E, RAB37, ZNF626, KCNH2, TBXA2R, MYL9, CCDC92, IFTAP, SPTBN4, CLIC4, EFEMP1, CTNNAL1, ARHGEF40, PPP1R14A, PTCHD1, PPP1R11, SLC25A53, PABPC4L, SYTL4, ADH5, TRPC6, ADGRL4, MAGI2, RHOB, HECTD2, MPZ, ANO5, MRPS25, PPP3CB, MBNL2, NRG2, TACR2, FCGR2B, SEMA3C, FAM107A, MAP7D1, MTARC2, AAMDC, CWC27, MAP1LC3A, GDF7, LYVE1, TTLL7, HSPB2, KCNJ3, SMIM10, FYCO1, NKIRAS1, SCARA5, SH3BGRL, ARID4A, KLF12, PGR, FGF9, PLN, TNXB, PDE2A, AOC3, ARMCX3, CHCHD4, CADM3, CABP7, C1orf54, GTF2H5, USP4, PALM, MRAS, AKAP11, DUSP1, ARHGAP20, GHR, RTF2, TET1, TMOD2, ARHGEF6, DPH3, KANK3, PAK3, FAIM2, ZNF536, PEG3, RGMB, GAB1, ZMAT1, NEXN, GIMAP8, HMGN5, OLFML2A, ATP1B2, KCNE4, RBPMS, SPTAN1, SNX9, ALDH7A1, PPP1R3B, ANKS1A, SDC3, CCDC50, LZTS2, MICU3, TNFSF12, CADPS2, HDX, DNAAF9, RIC3, MYADM, VWA1, SAMD11, SMIM20, FREM1, BTD, LRMDA, CAT, CNGA3, C7, GJC1, TACC1, ZC4H2, MTUS2, PPP1R12B, GLIPR2, SHISA3, KCNN2, PCDHGB7, ASB2, FBXL7, RCAN2, FZD4, MYLK, PDE5A, PLA2G5, SPTBN1, OAF, NPAS3, TMEM35A, GIMAP4, ITGA9, ROCK1, CASC3, ITPK1, P2RX2, GNG7, ARB2A, ZNF501, ADAMTSL3, PDZRN4, TLE2, RSPO1, CFAP58, ZNF418, ITPKB, ZNF728, PCDH20, PAIP2, FXYD1, NFATC4, MYEF2, FAXDC2, PKN1, CDS2, ACO1, SLU7, CST5, STXBP6, RNF103, ZNF239, TMEM245, EMCN, SORBS2, CRTC1, TNS2, SHROOM4, ARHGEF26, KRABD1, PCCA, VTI1B, IFFO1, HABP4, PLEKHH2, MOB2, CCL21, PLSCR4, AP1S2, CCDC110, ADAMTS5, KDR, FOXP1, GPM6B, FAM117A, MTCL3, JMY, ZNF737, PALLD, RNF214, PACSIN2, RAB3IL1, AMPH, FAT4, MARF1, TXNIP, ATP6V1G2, UACA, PCDHGA2, ITGB1BP2, ZNF763, CCDC85B, GIN1, ABL1, PRIMA1, STARD8, ACVR2A, GABRA5, SBF2, ZC3H13, ZEB2, INSC, HPGDS, PCDH9, FAM114A2, FAT3, PCM1, DISP1, RSF1, HLF, FAM13B, WSCD2, HDAC4
